Paper: PMC4520751
Gene lists read by software from the paper's tables and supplementary files (Rummagene). Names were converted to human gene symbols, whatever the organism studied; row order is not kept.

Column: NIHMS688927-supplement-3.xls-Supp_Table_1-Unnamed_1
Caption: 85 candidate oncogenes, that were selectively over-expressed in tumors containing the CNA (Fig. 1a; **Supplementary Table 1**)
Genes (83): AKT2 ARRDC2 ATP5ME BCKDK BCL7C BEST2 CACNA1A CALR CAMSAP1 CCT6A CFAP119 CHCHD2 CTBP1 CTF1 DAND5 DNASE2 EPHB2 ERICH1 EXO1 FAM53A FARSA FBRS FBXL19 FUS GADD45GIP1 GAK GCDH GET3 HCFC1R1 HOOK2 HSD3B7 IER2 JUNB JUND KAT8 KCNN1 KLF1 LETM1 LSM4 LYL1 MAP3K10 MAST1 MAST3 MRPS17 NELFA NFIX NIPSNAP2 NSD2 ORAI3 PDE4C PHKG1 PHKG2 PKP3 PRDX2 PRSS36 PRSS53 PRSS8 PSPH RAB3A RAD23A RNASEH2A RNF212 RNF40 RTBDN SERTAD3 SETD1A SLBP SLC9A5 SRCAP STX10 STX1B STX4 SUMF2 SYCE2 THAP11 TMEM129 TNPO2 TRMT1 TTC9B VKORC1 ZNF629 ZNF646 ZNF668

Column: NIHMS688927-supplement-5.xls-Supp_Table_3-Supplementary_Table_3_Diploid_control_genes_that_are_not_amplified_or_overexpressed_in_human_ependymoma
Caption: different diploid control genes that we never observed within human ependymoma CNAs (Fig. 1a; **Supplementary Table 3**)
Genes (9): ARHGEF25 EXOC3 PHAF1 PHPT1 PTGR1 PTPRN2 TSPAN31 ZNF205 ZNF213
